Paper: PMC4497377
Gene lists read by software from the paper's tables and supplementary files (Rummagene). Names were converted to human gene symbols, whatever the organism studied; row order is not kept.

Column: 12864_2015_Article_1735.pdf-1-Unnamed_4
Genes (5): C2, C3, C4A, C5, C6
